Gene lists read by software from the paper's tables and supplementary files (Rummagene). Names were converted to human gene symbols, whatever the organism studied; row order is not kept.

Genes (11): ATP5PF F10 F11 F12 F2 F3 F5 F7 F8 F9 MAMLD1
Column: fpubh-13-1571904.nxml-Table_7-No; fpubh-13-1571904.nxml-Table_9-Factor_number; fpubh-13-1571904.nxml-Table_10-Factor_number

Paper: PMC12180135
